Paper: PMC12604407
Source: Rummagene, which extracts columns of genes from supplementary tables. Genes are given as human symbols even where the study used another organism, and not in the table's order.

Column: 13195_2025_1888_MOESM1_ESM.docx-0-gene
Genes (77): CASS4, SHARPIN, CD2AP, BIN1, APOE, CR1, RBCK1, RASGEF1C, TREM2, SPPL2A, TSPAN14, TNIP1, PRDM7, GRN, HLA-DQA1, TMEM106B, MINDY2, SLC2A4RG, DOC2A, SIGLEC11, BCKDK, SORT1, WDR81, ADAM17, UNC5CL, ABCA7, CTSB, WDR12, KLF16, EPHA1, IL34, SORL1, JAZF1, FOXF1, SNX1, MS4A4A, ADAMTS1, CLU, UMAD1, SLC24A4, HS3ST5, CTSH, COX7C, PTK2B, APH1B, SPDYE3, LILRB2, PRKD3, SPI1, USP6NL, TPCN1, TSPOAP1, SEC61G, FERMT2, EPDR1, PLCG2, CLNK, IDUA, RHOH, APP, ABCA1, ACE, PLEKHA1, ANKH, ANK3, ICA1, BLNK, INPP5D, MME, MAF, ABI3, TREML2, WNT3, SCIMP, NCK2, MYO15A, EED

Column: 13195_2025_1888_MOESM1_ESM.docx-0-locus
Genes (26): ADAMTS1, ABCA7, MAPT, CASS4, TREM2, APH1B, BIN1, SORL1, ABI3, IL34, PICALM, FERMT2, ECHDC3, SPPL2A, INPP5D, ACE, KAT8, PLCG2, PTK2B, CR1, EPHA1, TSPOAP1, NME8, CD2AP, ADAM10, CLU
